Paper: PMC2702306
Gene lists read by software from the paper's tables and supplementary files (Rummagene). Names were converted to human gene symbols, whatever the organism studied; row order is not kept.

Column: 1477-7827-7-55.nxml--Gene
Caption: Ebesberg, Germany. Following optimisation, the presence of a single product was confirmed on a **1**  Oligonucleotide primer sequencesCD45CD14MD-2NOD1IL1AIL1BIL1R2TNFIL6IFN-aNOS2IL10TGFBR1PTGER2PTGER4
Genes (14): PTGER2 TNF LY96 TGFBR1 PTGER4 IL10 CD14 IL1A PTPRC NOD1 IL1B NOS2 IL1R2 IL6
